Paper: PMC4794845
Gene lists read by software from the paper's tables and supplementary files (Rummagene). Names were converted to human gene symbols, whatever the organism studied; row order is not kept.

Column: 13041_2016_205_MOESM5_ESM.xls-SD2-GS
Genes (59): SGIP1 ALB HNRNPA3 SNCB SOD1 HSPA2 FABP5 COX5A GNAO1 CLU FGB TPPP3 PHB1 CKMT1A CBR1 CA2 VGF PDHB MAP2 AHNAK SPTBN1 APOE DMTN HP NSF GLUL SYNPO ALDH7A1 BSN BCAN NDUFA5 NDUFA8 VSNL1 CLTC NCAM1 UQCRB SUCLG1 PRDX5 FGA ATP5PO CNP HAPLN2 VCP BASP1 CTSD NEFH ALDH2 CRYAB ACBD7 ATP5PD ATP6V1A HSPA9 DYNC1H1 PLP1 PHGDH IGSF8 HSPB1 PACSIN1 INA

Column: 13041_2016_205_MOESM4_ESM.xls-SD1-GS
Genes (321): CLSTN1 EPB41L1 FABP5 TPM4 SH3GL3 VDAC2 WIPF2 CS ATP5PD CBR1 NDUFA2 CYCS PSPC1 DLD CNP PCSK1 ARPC5 VSNL1 CA1 EFHD2 P4HB ACO2 CLTB UQCRFS1 CTSD TPI1 COA6 YWHAB ACBD7 ADD1 NCALD SEPTIN5 ERC2 GNAO1 RALA CPLX2 SAA1 DMTN HAPLN2 TPPP3 UQCRC2 SYNPO HEPACAM DSTN TMOD2 CALB2 CAMK2B SNCB HINT1 ACAT1 RGN CPLX1 ATP1A2 COL6A3 HNRNPDL NUDT3 PCSK1N ANXA5 STMN1 MRPS23 CLTA TXNDC17 PRDX3 CNTNAP1 HNRNPL SYN1 NDUFA12 CAPG DNM3 SGIP1 DNAJA2 MIF GLUL PGAM2 CKMT1A CFL2 CRACDL NAPG SPTBN1 YWHAQ ATP5PO RAB7A GFAP PDIA3 HSPA4 MT3 NDUFS8 CST3 MACROD2 ALCAM VDAC3 FABP7 YWHAG TMA7 ATP5F1B CD44 FBXO2 PPIB ALDH4A1 RANBP1 NDUFB10 FH BCAN PAK1 EIF5A PHB1 H3-3A VDAC1 CKB ABLIM2 CADM4 ETFB SOD1 SEPTIN7 MAPK3 SEPTIN4 ALDOA HSPA2 BSN BLMH HSP90AA1 PARK7 NDUFA8 TCP1 GOT1 PACSIN1 GPI CAPZA1 CNTN1 NPM1 PDXP GPRIN1 GNB1 ATP5MG HMGB1 COX5A SUCLG1 AKAP12 ATP6V1B2 UBE2V2 CDC37 HSPE1 CARMIL2 HNRNPM MAP7D1 PTGDS NPEPPS CLU JPT1 LMNB2 PDHB ANK2 DPYSL4 TNR CHMP4B CLTC UBE2V1 MAP2 SLIRP HSPD1 PGK1 INA CORO1A FGA UBE2M BAIAP2 COL1A1 SNAP91 DBNL NIPSNAP1 MAP6 HNRNPA1 ALDH7A1 CD9 HADHB PRDX5 NEFH FKBP3 PLP1 CHL1 LETM1 HSPH1 APOE GPR158 VIM MAP4 ARPP19 PPA2 DYNLL2 ARL3 AHNAK ACOT7 HSPA1A PPA1 TIMM10 GSTP1 SST SEPTIN11 TIMM13 HSPA9 SNAP25 SH3GL2 YWHAZ TMOD1 KHSRP ATP6V1A GAPDH BASP1 ALDH1B1 EIF4H TAGLN3 FAU SDHB FABP3 CNRIP1 EEF1A2 HBA1 ATOX1 PHGDH APOA1 TAGLN2 PGLS PRDX2 MAP1B NECAP1 PPP1R1B ERP29 ENO1 DYNC1H1 MDH2 VBP1 SLC39A10 HP AMPH HBD ALDH2 ZYX COX6B1 VCP NCAM1 PPP3CA CA2 TXN ARPC5L NEGR1 ATIC UBE2N ATP5F1A TUBA4A APP CFL1 MAP1A S100A6 ALDH1A1 PCMT1 UCHL1 ARHGDIA FGB PPP1R7 NEDD8 AK4 NSF HSPA5 TUBB2A LGALSL ECHS1 NAP1L1 BTBD8 ISCU MARCKS PRDX1 PIN1 SH3GL1 LYSMD1 SGTB SEPTIN3 MAPRE3 PRDX6 ALB SERPINA1 PKM LY6H NANS GAS7 SH3GLB2 NIT2 HSPB1 NDUFB9 NDUFS4 AKR7A2 IGSF8 TPP1 RTN4 NUTF2 VGF PFN2 LAP3 YWHAE RAB3A SIRT2 KLK6 NDUFA5 TLN1 EEF1B2 UQCRC1 UQCRB COX6C ATP5F1D ADD2 APOH APEH COTL1 DNM1 RPSA CASKIN1 HOMER1 PEBP1 IGSF21 CRYAB HNRNPA3 ATP1B2

Column: 13041_2016_205_MOESM6_ESM.xls-SD3-GS
Genes (38): COX5A ATP6V1A ATP5PO CNP CRYAB APOE ACBD7 NDUFA5 ALB CLTC DYNC1H1 SUCLG1 BCAN NSF CLU INA HP FGB CBR1 HSPB1 NCAM1 TPPP3 ATP5PD SPTBN1 AHNAK PLP1 BASP1 UQCRB NEFH HAPLN2 HSPA2 ALDH7A1 VCP GLUL VSNL1 CTSD GNAO1 SOD1
